Paper: PMC8417739
Source: Rummagene, which extracts columns of genes from supplementary tables. Genes are given as human symbols even where the study used another organism, and not in the table's order.

Column: Table_2.xlsx-DEGs-Gene
Caption: of DEGs and Genes about DFS, their “Fold change” and P-values were included in **Supplementary Table 2**  The gene lists of DEGs and Genes about DFS  Click here for additional data file
Genes (655): AARSD1, ABCA10, ABCA6, ABCA8, ABCA9, ABCB6, ABHD16A, ABI3BP, ACACB, ACAD11, ACADL, ACAP3, ACP5, ACTA1, ACY1, ADAM33, ADAMTS1, ADAMTS4, ADCY4, ADGRG3, ADH1B, ADH1C, ADHFE1, ADORA1, ADORA2A, ADRA2A, AGAP5, AGAP6, AGAP9, AGR2, AGTR1, AKR1C1, AKR1C2, AKR1C3, ALKBH6, ALOX15B, AMT, AMY2B, ANKHD1, ANKRD23, ANKZF1, ANXA1, AOX1, AP1G2, APBB3, APOC1, APOD, ARHGAP33, ARHGAP36, ARHGAP8, ARHGEF18, ARHGEF28, ARL6IP4, AS3MT, ASF1B, ASIC3, ASPG, ASPNAT, ATAD3B, ATG16L2, ATP2C2, ATRIP, AVPR1A, B3GNT3, BACC1, BBS1, BCKDHA, BCL2L2-PABPN1, BGLAP, BOLA2, BRICD5, BSCL2, BTNL9, C11orf52, C11orf96, C1QTNF1, C1R, C1S, C7, C7orf25, C8orf88, CA12, CA4, CACNA1H, CALCA, CAMK2N1, CAPN3, CCDC117, CCDC180, CCDC85A, CCL14, CCL17, CCL18, CCL21, CCND1, CCNL1, CCNL2, CD302, CD36, CD55, CD68, CDH16, CDH2, CDH3, CDK11A, CDK3, CDRT4, CEACAM19, CEACAM6, CELF6, CENATAC, CENPT, CFAP119, CFAP69, CFD, CFH, CHI3L1, CHIT1, CHKB, CHMP4A, CHRD, CHRDL1, CITED1, CKM, CKS2, CLCNKA, CLCNKB, CLDN1, CLDN10, CLDN16, CLDN2, CLDN5, CLDN9, CLMN, CLSTN2, CNTFR, COL23A1, COL27A1, COL9A3, COLEC11, COLEC12, CORO2A, CORO6, CORO7, COXFA4L3, CP, CPAP, CPLX1, CPT1B, CRABP1, CRABP2, CRIP1, CRISPLD2, CSRP2, CST2, CST6, CTRL, CTSS, CTXN1, CXCL17, CYB5D1, CYP26B1, CYP2S1, CYSLTR2, D2HGDH, DBNDD2, DCN, DCSTAMP, DDX39B, DDX3Y, DES, DEXI, DIO1, DIO3, DIRAS3, DMPK, DNAAF1, DNLZ, DPP4, DPP6, DPT, DPY19L2, DTX4, DUSP4, DUSP5, DUSP6, EBF2, EBF4, ECHDC2, ECSCR, EDN3, EEF1G, EFEMP1, EGFL8, EGLN2, EIF4A1, ELANE, ELN, ELP4, EMC6, EME2, ENGASE, EPHA3, ESM1, ETV4, EVA1A, F10, FABP4, FABP5, FADS3, FAM162B, FAM180B, FAM193B, FAM229A, FBF1, FBLN1, FBLN2, FBLN5, FBXO17, FEZ1, FGD2, FGF10, FGF11, FGF17, FGF7, FHL5, FLT4, FMO2, FN1, FOSB, FOXQ1, FRMD3, FXYD1, GABBR1, GABBR2, GABRB2, GABRE, GALE, GALNT15, GAP43, GAS1, GDF10, GDF15, GDPD3, GFPT2, GIMAP5, GJB3, GLT1D1, GLT8D2, GOLGA8A, GOLGA8B, GOLGA8M, GOLT1A, GPC3, GPR17, GPS2, GRIN2C, GRK5, GTF2H4, H4C9, HBA1, HBA2, HBB, HBD, HGD, HIF3A, HLA-DQA2, HLA-DQB2, HMGA2, HPCAL4, HSD17B3, HSF4, HSPB6, HSPB7, IFI30, IFITM2, IGF1, IGFL2, IGFLR1, IGFN1, IGSF1, IGSF10, ILK, INO80B, INTS3, IPCEF1, IPO4, IRF9, ITGA2, ITGA2B, ITIH4, IZUMO4, JMJD7, KCNJ2, KCNN4, KDM5D, KIF12, KIFC2, KLHDC8A, KLK10, KLK11, KLK2, KLK7, KLRK1, KREMEN1, KRT19, KRT80, KSR1, LAD1, LAMA2, LAMB3, LAMC2, LAMP5, LAT, LCAT, LCN10, LCN2, LENG8, LGI4, LIFR, LIME1, LIMS2, LIPH, LMNTD2, LMOD1, LPAR5, LPIN3, LRCH4, LRP4, LRRK2, LRRN4CL, LUC7L, LUC7L2, LY6G5B, LYNX1, LYVE1, LYZ, MAMDC4, MAN2C1, MANEAL, MAP3K12, MAPK8IP3, MATCAP1, MATR3, MC1R, MDK, MDP1, MEF2B, MEOX2, MET, MFAP4, MFAP5, MGP, MICAL3, MIF, MINDY4, MISP, MMP7, MMP9, MMRN1, MPPED2, MRGPRF, MRNIP, MROH7, MRPL38, MRPS24, MSH5, MST1, MT1A, MT1F, MT1G, MT1H, MT1M, MTCP1, MTG1, MUC21, MUSTN1, MYH11, MYL2, MYO15B, MYOC, MYZAP, MZF1, NDST2, NDUFA7, NDUFV2, NECTIN4, NELL2, NGEF, NHEJ1, NKTR, NME2, NMU, NNMT, NOL12, NOPCHAP1, NPAS2, NPC2, NPEPL1, NPFF, NPHP3, NPIPA1, NPIPB4, NPIPB5, NPR1, NR4A1, NRCAM, NRN1L, NUMBL, OCA2, ODAM, OGDHL, OGFOD2, OGN, OLFM1, OMD, OSR1, OSR2, PABPC1L, PAK3, PAK6, PAN2, PAPSS2, PARP6, PBX4, PCOLCE2, PCSK1N, PCSK7, PDGFRA, PDLIM3, PDZK1IP1, PEAR1, PERP, PGGHG, PGM5, PHLDA2, PHLDB1, PI16, PID1, PIGT, PIK3R2, PILRB, PKDCC, PKHD1L1, PKNOX2, PLA2G12B, PLA2G2A, PLA2G4B, PLA2G6, PLA2R1, PLAC9, PLAGL1, PLCD3, PLEKHH1, PLEKHH2, PLSCR3, PODN, PPAN, PPP1R12C, PPT2, PRELP, PREX2, PRODH, PROS1, PRPF40B, PRR15, PRR36, PRRT2, PRRX1, PRSS53, PSD3, PSMA6, PSMC1, PTCHD4, PTGIR, PTGIS, PTH1R, PTRH1, QPCT, RAB24, RAB3IL1, RAP1GAP, RARRES1, RASD2, RASSF4, RBM4, RBM5, RBM6, RELN, RERGL, RHOT2, RMI2, RNASE4, RNASEK, RNF207, RNPC3, ROBO3, RPL17, RPL36A, RPS4Y1, RTEL1, RXRG, S100A1, S100A12, S100A5, SALL4, SAP25, SAPCD1, SARNP, SARS2, SCARA5, SCEL, SCG5, SCLY, SCML1, SCN4B, SDC1, SDC4, SDR39U1, SEC16B, SEC31B, SEMA3D, SERPINA1, SERPINA3, SERPINA5, SERPINF1, SEZ6L2, SFN, SFRP2, SFTPB, SLC17A7, SLC22A31, SLC23A3, SLC25A27, SLC26A6, SLC26A7, SLC27A6, SLC34A2, SLC43A3, SLC5A8, SLC7A6, SLIT1, SLPI, SMTN, SNED1, SNRNP70, SNX15, SOD3, SORBS1, SPAG5, SPATA13, SPNS1, SPOCK2, SPSB3, SRPX, SRXN1, SSX1, ST6GALNAC5, STRA6, STRADA, SUGP2, SVEP1, SYNE1, SYT12, SYTL5, TAC1, TACSTD2, TAF1C, TAGLN, TBC1D2, TBX1, TBX2, TBX22, TCEAL2, TCF7L1, TDRD9, TEKTIP1, TEN1, TENM1, TEPSIN, TESC, TFCP2L1, TFF1, TFF2, TFF3, TFPI, TGFA, THRSP, TIAM1, TICAM2, TIMP3, TIMP4, TM9SF1, TMEFF1, TMEM119, TMEM120B, TMEM215, TMEM86B, TMOD1, TMPRSS4, TMPRSS6, TMT1B, TNFRSF10C, TNFRSF12A, TNFRSF14, TNFRSF6B, TNNT3, TNXB, TOMM6, TPGS1, TPM2, TPO, TRAPPC5, TREM2, TREX1, TRIM34, TRIM52, TRO, TRPC5, TRPV1, TSPAN8, TSPOAP1, TSPYL2, TSSK3, TSTD3P, TTC4, TTLL3, TUSC3, TWIST2, TXNDC5, U2AF1L4, UBE2V1, VEGFA, VIPR1, VIT, WBP1, WDR73, WFDC1, WNT11, WSCD2, XBP1, XKRX, XRCC3, YJEFN3, ZBTB16, ZC3H11A, ZCCHC12, ZDHHC11B, ZGPAT, ZMAT4, ZNF23, ZNF337, ZNF410, ZNF564, ZNRF3

Column: Table_2.xlsx-DEGs_about_DFS-Genes
Caption: of DEGs and Genes about DFS, their “Fold change” and P-values were included in **Supplementary Table 2**  The gene lists of DEGs and Genes about DFS  Click here for additional data file
Genes (174): ABHD8, AIP, ANLN, APOBEC3B, ARHGAP11A, ARL2, ASF1B, ASPM, AURKA, AURKB, B4GAT1, BLM, BOLA1, BRCA2, BRIP1, BUB1, BUB1B, C15orf61, CAVIN2, CCDC152, CCNA2, CCNB2, CDC20, CDC25C, CDC45, CDCA2, CDCA5, CDCA8, CENPE, CENPF, CENPI, CENPK, CENPM, CENPU, CEP55, CHAF1B, CKAP2L, CLCNKB, COX8A, CRYBB2, CYB5D2, DAPL1, DEPDC1, DGCR6L, DIAPH3, DLGAP5, DNAJC4, DTL, DTNB, E2F2, E2F7, E2F8, EME1, ERCC6L, ESCO2, ESPL1, EXO1, EZH2, FAM111B, FAM162A, FANCD2, FANCI, FDX1, FOXM1, GADD45G, GEMIN8, GLIPR1L2, GPR143, GPRIN1, GTPBP6, GTSE1, HEBP1, HIPK4, HJURP, HMMR, HROB, IGFBP2, IMP3, INA, IQGAP3, KIF11, KIF12, KIF14, KIF15, KIF18B, KIF20A, KIF23, KIF4A, KIFC1, KNL1, KNTC1, LCN8, LMNB1, LSM10, MACROD1, MCM10, MED9, MELK, MICOS10, MKI67, MND1, MTFR2, MYBL2, MYO3A, NCAPG, NCAPH, NEIL3, NEK2, NLRP11, NMNAT3, NUF2, NUSAP1, ORC6, PARD6A, PARPBP, PAXX, PBK, PGBD5, PGM5, PLK1, PLK4, PMF1-BGLAP, POLE2, POLQ, POR, PPM1J, PPP1R3F, PRC1, PRR11, PTDSS2, RACGAP1, RAD51AP1, RAD54L, RBPMS2, RGN, RNASET2, RRM2, SAMD13, SCARF2, SELENOM, SGO1, SHCBP1, SKA1, SKA3, SLC14A1, SLC25A11, SLC25A6, SLC28A3, SMIM10L2B, SPACA9, SPC24, SPC25, SSTR1, STIL, STRIP2, SYNGR1, TCF19, TFR2, TICRR, TK1, TMED3, TOP2A, TPX2, TRIP13, TTK, UBAC1, UBE2C, UBE2T, UHRF1, UQCC3, VSIR, WIPF3, XRCC2, ZWINT
